Gene lists read by software from the paper's tables and supplementary files (Rummagene). Names were converted to human gene symbols, whatever the organism studied; row order is not kept.

Genes (1951): OR4D6, ZNF503, WWOX, COLGALT2, XKR6, CCDC3, UBE2L3, ECRG4, SLC35B4, RPL27A, ZFHX3, CHST4, HTR3B, KCNH1, BARX2, HMX1, PRELP, TFF1, BCR, PLA2G2C, CD177, IVL, CYP4X1, SLC22A24, NRG2, TIE1, DLX5, CHAF1B, HOXA10, DEFA1B, HOXA9, RPS6KC1, RASL11B, BMP7, TAMM41, NOS1, ARHGAP22, ZNF302, ESR1, FMOD, AGPAT4, CCR4, GCOM1, CXCR4, SPINT4, ME3, TYW1B, SCG5, ACVR1, AVEN, IL17F, HYDIN, AKR1B15, RAB4A, KRTAP9-4, IL36A, PBOV1, MMP20, ABRACL, HUNK, VTCN1, GPA33, SLC1A2, ACTC1, PSG2, OR9A2, ITLN2, CAMK2N1, DHX15, RNASE3, UNC45B, FRMD1, IGSF21, CCDC15, FCMR, ATP13A4, PRDM2, MTHFS, SAA2, PKP2, CCSER2, CD83, OC90, EVC2, SPATS1, GGTLC2, MYO5A, RAPGEF4, PLAC9, LGALS16, EDN3, IL20, SYTL2, TMEM70, LAMA1, PAX4, UGT1A5, DPH3, STRA8, UBTD2, FHDC1, KSR2, RIPOR2, HOXA7, COL13A1, TEX36, NID1, WFDC8, KRT35, TXN, RAB36, CMC2, SH3D19, GPR137B, LRGUK, AIG1, OTOP1, ADAM12, ZNF648, RSPH14, PSG6, RARRES2, MYOM2, RNASET2, SLC17A1, TYSND1, FRMPD1, CNR1, SRGAP3, BNC1, USP13, CDH26, GPR6, C1orf21, FAM3D, CX3CR1, USP31, SLC25A37, CPPED1, GIMAP2, PENK, SLC25A52, CENPF, CACNB2, MPP7, ABLIM3, SALL4, ECT2L, SHISA9, MSRA, ZNF423, FAM111B, NCK2, APPL2, ACSM1, ETS1, OR4D11, PPCS, DISP1, MTX3, CYP2A6, CACNG5, IL36R, PEX5L, SMYD3, MMAA, SELL, SAMD5, SCN5A, KIAA1217, CNTN2, SLC35F3, OR1J2, EFCAB10, KRTAP4-1, SLC17A3, DPYS, GRB10, GREM1, NDRG1, GALNTL5, TSPYL6, ARNT2, ADARB2, ZMAT4, ZNF783, TRPM1, RRAS2, OVGP1, DPYSL2, SFTPD, KISS1, SCN3B, C16orf78, IRX4, IL12B, SYNE1, OR52M1, SLA, CDC20, EPB41L4B, TIAM2, PSMG1, PRAME, IL36B, CCDC138, DPPA4, SPEF2, GALNT17, CMKLR2, SLFN5, DYNC1I1, OR2J3, EPHX3, DGKG, AGXT2, RBM28, KCNK16, ANKFN1, SLFN11, CYP4A11, AK5, NT5E, GSTA5, APOBEC2, RFX8, PGCKA1, CALB2, TRIM24, UGT1A7, LYZL4, ADRA1B, RBM33, PPP2R2C, DISC1, SEMG1, KRTAP9-8, HECW1, AIFM2, EIPR1, CDH6, F13A1, UCHL1, TRIM60, GPD1L, BRAF, KCNK12, KCNIP1, ANKRD28, THBS1, TSPO2, UBASH3A, RPTN, RIMBP2, RELL1, RGS8, RXRG, NKX2-6, NGF, RNF144B, TLN2, RSU1, OMA1, AXIN2, TMEM209, APBB2, EGR2, RBPMS, LELP1, SULT1C3, DUSP4, TRIM71, TSPAN14, OSBPL10, NSMCE3, CDK14, ZFAT, ALDH5A1, GPLD1, PERP, DIP2C, HOXA11, PBX1, HERC2, SV2B, CYP1B1, NPHS2, STUM, PREX2, ACOXL, SYN2, MFAP3L, S100Z, NAT2, TRMT9B, DDR2, TEX101, NFASC, PTPN3, HELB, IZUMO1R, DPPA2, NLRP10, GNAZ, LHCGR, SLC6A1, LRRC66, TRIM68, CCK, NKX3-1, SSMEM1, HSD11B1, UPP2, CACNG3, PANK3, BASP1, HS3ST2, ITGB6, KCNMB2, RBMS1, CCR3, DOP1B, PRDM6, SMIM21, ZNF860, FREM3, FOXD3, PBLD, FAXC, TMEM72, NDUFV3, CHCHD3, KCNA2, TG, HIPK2, SYT17, SLC22A3, FOXQ1, LRFN2, PARM1, DENND2C, TNR, C2CD4B, KIF4B, KLHL3, ATP6V1E1, MTCL1, DEFA6, APBB1IP, FTO, NR1H4, PSMC1, RCN1, PAG1, TMCO4, CHN2, SCNN1B, SCGN, C1QTNF7, TFAP2A, EHBP1, PGPEP1L, UNC5CL, CDK20, TMEM218, ULK4, DRC11, LARP4B, DMRTC1B, MUC22, STMND1, KRT20, ZNF23, SLC37A1, PIGR, SAMD3, A1CF, RPS6KA2, SLIT3, SLC24A3, THUMPD3, TREML2, TAC1, DENND2A, GALNT11, HIVEP3, FOXI3, NUP205, MROH2A, CAMTA1, AKAP12, BPGM, CEACAM4, IGF1R, DENND2D, SIM1, OR10H1, GBX2, RNASE2, TMEM150C, CD300LB, ZNF831, TNS3, GRAMD1B, HTR5A, SOWAHB, HDHD5, KCNJ15, TMEM178B, MYO5B, FAM236A, ERG, OR51E2, CACNA1C, CFAP57, MPHOSPH6, CCL20, VNN1, HSD3B1, CXCL12, HRG, NMS, ADGRG6, PLCH1, CYP4F8, IL24, FAM135B, H2BW1, RPS24, TBC1D1, KRABD3, ACTL7A, SAR1A, EVC, SYT15, CDC20B, TENM4, DPP6, TLR2, TBCEL, FMN1, FGGY, CRIM1, DPY19L1, WNT2, LPAR3, OR10H3, SOD3, KRT32, KRTAP4-3, DGKI, CACNG1, ZBTB10, MAT1A, OR2H2, PON3, SLC35D3, SPAG17, AGBL3, MAGED2, NAV2, RGS4, PIEZO2, GOLT1A, MAPK1, ADTRP, LRRC30, RAB12, SDK1, CEACAM3, CIMIP1, SLC10A6, SLFN12L, JHY, PLXNA2, ENPP4, UBXN10, HLA-G, ADH6, KCNAB1, PRKCE, PARD3, KRT23, KLHL29, ZNF596, CPM, CORIN, HEPACAM, SETD4, SYT9, WFDC10A, PSG3, POU5F1, GDF10, CAPSL, MAGI2, RTP1, WWC3, ST7, LRIT2, FAM78B, ADRA1A, VAV3, ATXN7L1, ARID1B, AMPH, SH2D4B, ITGA11, GPR143, LRRC38, MAS1, PRKCB, C9orf153, GIMAP4, CLDN14, C8B, HOXA5, PSEN2, TREML4, EEPD1, C10orf67, HS3ST4, OR1L8, SLC44A3, REN, IL36RN, CD244, SHISA3, SLC37A3, ZNF619, MYO10, FZD8, PNMA2, MYO3A, EPPIN, NTRK3, UNC93B1, PARVA, TFAP2C, NPAS2, TCL1B, MYPN, SLC35D2, EFCAB3, ITIH5, SLC2A9, IL19, CYB5R2, KIF16B, ENPEP, C10orf90, CLMP, ZNF532, HOXD1, CCNG2, COP1, CYP26B1, CRH, PABPC1L2A, FSAF1, MAS1L, RFX4, IL12A, GRHL2, THRB, CCL16, SPMIP4, ZDHHC14, CHRNA10, PPIC, SMIM31, PRR18, ERICH1, AMACR, TMPRSS2, GBP7, DUSP22, OR1I1, HTR3A, LIFR, PROKR2, SPRR1A, TMEM130, LRRC18, CDYL2, PPM1H, LAMC1, ACTR3C, CALN1, TLR5, ADGRF1, KANK4, EFR3A, STMP1, GCNT7, PTPN14, TRIM21, PLEKHG1, C9orf152, TREM1, GABRP, UGT1A3, DNAH6, EGFR, OR1J4, SNTG2, GPR31, EGF, BCL11A, TMEM139, SLC35D4, ITIH2, DYDC1, MTUS1, TMEM71, ADAMTS16, ZNF182, COLEC12, CSGALNACT1, HFE, GALNT2, LEUTX, CYP4V2, PSG9, CNN3, HOXD3, DTX4, MYLK4, GFRA2, NTPCR, KLF13, HOPX, MET, TAT, PLA2G2E, PAPPA2, GIMAP7, TNFSF8, ASB18, PRDM14, ANKRD66, KCNJ1, PIP, KCNJ6, TTC12, C8orf89, DENND2B, CKAP4, MS4A4A, TRAF3IP3, ADCK2, SCD5, UCN3, MAP10, PSG4, TEX35, TAS2R39, GMPR, SEM1, CYP4Z1, KRT37, AFF3, INSIG1, CLVS1, GRID1, SLC13A4, GRIK4, PTPRM, TMC5, FILIP1, DLX2, GNA14, MCOLN2, TMEM233, PRKN, CFAP144, SHROOM2, LRIT3, LRRC61, GALNT1, MCCC2, UST, NPY4R, GMDS, C4orf51, POFUT3, DNAJC5B, UGT1A1, KIF5C, RNGTT, GLI3, AGGF1, OR51E1, VWA3B, VAT1L, TRPM8, DTNB, SOWAHC, CMTM7, CREG2, UGT1A6, ANKRD18A, COL4A1, RAB19, COG2, FCAMR, KRT38, FSTL4, CYTL1, HIPK1, ACTL8, NUDT7, CALD1, CHN1, OTUD3, TECTA, FARS2, CD44, ELP1, KCNE2, CCL4, KIAA1549L, CYP2A13, NXF2, PLXNC1, SPRR1B, CFAP90, CCDC116, GDNF, SLC1A3, C16orf82, SLC25A38, ALPK1, RCVRN, WDR4, ACAN, PAXIP1, MPEG1, SDR42E1, CBR1, CCDC146, RFTN1, TREM2, IGFBP1, CSNK2A3, SLC25A18, KLKB1, NPVF, GSTA1, DNAH11, FLI1, CABLES1, SUSD4, PRSS55, SCP2D1, HRH2, NR1D2, GJB4, OR52I1, TUNAR, ZC3HAV1, MACROH2A2, SLC9A9, SORL1, SCNN1G, OR10C1, ADAMTS12, APELA, ARSF, RPH3A, DBX1, CPA4, GNRH1, PLA2G5, RAB37, STX11, ATP6V0A4, DRD2, KRTAP9-1, IRX1, MAML3, POU5F1B, MOCS1, IL38, DAW1, DHCR7, TIAM1, JAZF1, OPRM1, MAP2K6, DAPL1, MYO1E, TMEM254, ZNF282, FRMD5, ZNF630, ZHX2, SPACA5B, BOD1, MED10, TMEM163, CD300LD, UGT1A9, ITK, GLB1, CAMK1G, MKLN1, SLC22A2, SLC2A7, C6orf52, TRIB2, CDON, THSD4, FAM107B, RTF2, SLC2A5, HOXA3, PTGS1, OR6M1, ROR1, HEPN1, KRTAP11-1, SMIM11, MPL, TIMP4, DCUN1D4, PLEKHA6, ETNK2, DCTD, SERPINA12, SPRR2G, DRD5, SERPINA3, DCPH1, MCC, KRT40, MRGPRX1, GLYATL1, AKR1B1, MYT1L, ATP13A5, KCNQ3, YPEL1, TMEM192, HS3ST5, ARFGEF3, HSD17B2, GJD4, VSTM4, ITPR2, CLC, FBP2, PSG5, TNFRSF21, HOXA2, CIMAP3, SFSWAP, TMED3, METAP1D, MRGPRX4, COPG2, LYPD1, SH3RF3, UGT1A4, GSTK1, CMTR2, TBL1X, FBN1, SPSB4, C1orf198, PAH, FCGR3B, KRTAP7-1, UGT3A2, CCL23, HSD17B7, AKR1C4, CCR5, DYRK1B, FASTKD3, L1TD1, RASGRF1, OR9Q1, GBP4, TMEM114, CCDC170, KRT33A, DAAM2, ATP9A, HMGB4, TRIM55, TMEM176A, SP140L, CHI3L2, PGM1, DPT, LYPD3, CCN4, PDE4D, NOTCH3, IPCEF1, SH3RF1, CEACAM5, ZNF827, JAKMIP1, FMNL2, SHH, CXCL13, SOD1, FCGR3A, CHRNA1, KIF6, LHFPL3, PNLDC1, ABCG1, RCAN1, CAMK1D, TSLIG1, CEP41, KCNMA1, ATG7, RXFP3, HTR6, TMEM215, TMEM132D, SIX2, CEACAM21, ADAM19, AOPEP, CDO1, GDF2, MB21D2, CFAP53, IRF4, CEP112, TMEM128, RBFOX1, CPA1, SOX17, IGFBP2, FOXC1, EYA2, PRDM13, PDZD2, SORCS3, PMFBP1, OR10A6, MAEL, TPO, TCHHL1, ANAPC4, NXF2B, MYZAP, LMX1A, CLCN1, KIRREL3, FAM170A, CXADR, CYP4F3, SLC24A4, CAPN9, SLC25A24, PSD3, ADH1A, WDR91, GSG1L, PDGFRL, SLC15A4, PPP2R2B, MTMR7, NEBL, PAPPA, CPVL, BCAS2, ZNF746, MAF, PXDC1, IMMP2L, RASGRP3, TBC1D9, LYST, PROM1, CAPN14, ZNF438, PHOX2B, SLC45A2, UGT1A8, OR5AK2, BANF2, SHANK2, FBXW11, FCGR2B, NRN1, KCNE1, SLC34A2, SLC7A2, ZNF277, CTAGE1, PPARG, FOXN3, MARVELD3, BCAS3, PDE8B, DIPK1C, FAM81B, CTNNB1, OR4D10, ANKS1B, MTNR1A, IL1RN, OR7C2, BSDC1, BTBD9, DLG5, MEST, CEP85L, KCNA10, PRSS1, ADAMTSL1, SLCO5A1, TBXAS1, ADH1C, MOBP, ITIH6, ZNF19, PRKAG2, ABCA4, SEL1L3, CPQ, FAM180A, EDN1, CLSTN2, SLAMF7, ZBTB8A, PKD1L1, ODAD2, PALLD, TBC1D5, CYP2F1, XIRP1, SPMIP9, PPIL2, IL36G, SLC14A2, RGS6, SCGB2B2, SPON1, DCTN6, RGR, LMNTD1, SCN8A, GBP6, FGFBP2, CBS, PGAP4, NREP, FNDC1, TMPRSS3, CCDC30, AHSG, EGFLAM, QDPR, SCML4, ANXA11, GP2, ACSM5, WDR70, TLK2, VANGL1, H2BW2, OTULINL, SCN11A, PKHD1, TGFBI, CELF2, SLC22A25, ZNF425, ELOVL1, MATCAP2, TMEM121B, C5orf22, ZNF704, ELMO1, OR10H2, RETREG1, EBNA1BP2, BAALC, ANTXR1, VWA2, PPFIBP2, GCC1, PHACTR1, YDJC, SND1, GIMAP5, TBXT, RASAL2, TRIM2, ZNF786, SP140, EPB41L4A, LAMB3, PLA2R1, ABCC12, PDE7B, TSHZ2, C1orf74, LRIT1, DEPTOR, OR52I2, HACL2, ART5, ADA2, SAA4, FAM3B, VNN2, CYP2B6, C17orf67, RNASEL, KIAA0319, VEPH1, CDCA7L, LRATD2, PABPC1L2B, OPTN, MAP3K7CL, FAM209A, PXDN, UXS1, FAM50B, ZMYND12, EHD3, DARS1, SLC22A16, HEBP2, CLEC2L, SORBS2, STOX2, CLXN, SERPINE2, NHSL1, CAPN13, FAM171A1, TRIO, HK2, OTUD7A, TRIM42, ROBO3, CEMIP, ITPKB, SEC31A, SLC47A1, GEM, FAT2, MRPS6, PKD2, MYRIP, ADCY8, SHROOM3, GPR39, FZD10, MXRA5, ATP6V0E2, KANK1, SIX3, NCAM1, SMIM23, MAP4K4, SULF2, TDRD6, MINAR1, GABRG3, F2RL1, ETS2, LAMC2, ZNF536, CLIC5, SLC45A1, ST18, PDE10A, RNF32, SVOPL, ARID5B, HOXA1, H2AC1, C4orf36, ANKRD30BL, SDC2, ALK, NSUN2, PGLYRP3, GRIN2A, PLGLB2, TGFB2, CRMP1, FAM81A, ACSM2B, TCHH, CCN6, SLC16A10, GZMK, ZNF202, PRICKLE1, CIMIP6, UNC93A, CHIA, BCAR3, TANK, GALNT14, GSAP, SMYD2, PLA2G2A, ZBTB2, CBR3, POU2AF1, KCND3, FHOD3, SUGCT, PALM2AKAP2, UBE3A, SBSPON, B4GALT6, ALG14, KRTAP19-8, ENPP6, PRKCA, SIPA1L2, PTPN13, EVA1A, CYFIP2, BRI3, GLP2R, CARTPT, CDYL, RGL1, LYPD6B, JAM2, DMRTC1, CCR2, ZNF181, GATB, IGF2R, CACNG4, TTC39C, TMCC3, RYR3, CHST10, TEKTL1, FBXO21, GTF2H4, SLC22A1, MAST4, STK32B, COL4A2, SLC22A10, GJB5, FAM169A, PSG1, GAS7, TTLL2, LY9, KRTAP9-2, PDPN, MS4A7, CCL15, PPFIBP1, WDFY4, ZBTB8B, ATP10A, BACH1, XYLT1, OR6V1, CNOT11, TSPYL5, PON1, RARB, TTC13, DNAAF11, ADGRF4, LOC728743, SLC22A9, PI3, BIN1, FAM174B, KRTAP16-1, TNFSF15, STAB2, PKP4, ACYP2, NCKAP5, JPH1, OR11A1, TSPAN2, ZNF366, DLGAP2, SELP, DOCK4, CDHR3, UBE2V2, CYP2S1, PXYLP1, IL10, MX2, HLA-C, VWA5B1, POU6F2, TMEM178A, SLC1A6, BEND4, SEC63, PLXNA4, PLA2G2D, APCDD1, ZC3HAV1L, KRTAP8-1, SH3TC2, LEP, KRT39, SRRM4, SLC35G3, KRTAP21-1, ANLN, CTNND1, PATJ, TSPAN5, SDF2L1, GRIA1, NRCAM, TGFA, CD180, ASIC2, GRIP1, ANKRD29, SPRR3, ZNF398, ZNF599, ABHD5, GRIK1, SLFN12, KIT, TMEM213, METTL24, SYN3, SLC6A11, SLC35B3, CGNL1, ST20-MTHFS, C21orf140, CLEC3A, WFDC6, CNKSR3, AGT, SIM2, MESD, CCKAR, GPR83, TRIM61, CD300LF, KCNK9, ADRA1D, ANKRD60, GSTA2, ATP1B1, MASP1, GJA4, EBF2, UGT3A1, TCP11X2, TOP3B, PIWIL1, USP28, MTR, VIPR1, NPBWR1, TCL1A, GJD2, OR51D1, SH3GL3, MS4A6E, USP43, ANO2, COLQ, CADM1, TBC1D30, TTC8, CDH4, NUAK1, GPRIN2, AOC1, HSPB8, SLC4A8, PGBD5, BAIAP2L1, BRINP2, PPM1F, GRIK3, KRTAP4-2, C1QL3, TFF3, SMIM20, BRD4, FSCN3, KIAA1549, SLC35F1, ANKRD6, PDIA4, RUNX1, PROX1, UBE2QL1, CAP2, DEFA4, VARS2, TDRD5, IL1R2, SYT6, IRX2, GPR157, RHOU, HOXD4, ARHGAP10, SMCO2, H2BC1, ATP8A2, ALDH3B2, FGF1, ZNF777, PLCL2, ADAMTS15, DNM3, CECR2, TRERF1, PTPRT, PODXL, PAMR1, FBP1, NRBF2, RHOBTB1, NEDD9, PDP1, GCNT4, SH2D4A, XKR4, FSIP1, FRMD4A, KRTAP29-1, OCA2, ZFP64, LRRC49, SPINK2, TCF7L1, PKNOX2, TJP1, CUL2, MSH6, MS4A14, RSPH1, ACTL7B, C8A, KRTAP21-3, LNX1, TXLNB, MYO3B, ADCY2, KIF26B, CCL18, MEP1A, SOX5, LIMCH1, NPTX2, ADAMTS17, CDH17, FBXO25, GYPC, CCDC60, IL20RA, LGALS14, ALDH8A1, OR56B4, TBX5, CEACAM7, SLC17A8, CCDC149, SERPINA5, AKR1B10, ERO1B, MATN1, KLRG2, CSMD2, FETUB, CALCA, CLUL1, LY86, HOXA4, LAMA3, FGFR1, OPTC, SFTA2, SOX13, TMEM132C, TRAPPC8, ARHGEF10L, TENM2, PLAAT1, ETNPPL, AKAP13, WWC1, GCLM, TAS2R40, TANC1, PDCL3, TMEM125, SLCO3A1, KRTAP9-3, PHACTR3, LRRN2, SMOC2, DDAH1, BACH2, CFAP52, ACTR3B, EXOC4, EXOC2, PLA2G7, KCNK10, MTHFD1L, WDR27, SPACA5, STX2, ENTREP2, NEK1, DACT2, TXNDC5, OR2J2, ZFAND3, MYO1B, REEP1, PLA2G2F, OLIG3, AOAH, ATP6V0D2, WFDC10B, SNX24, SULT1C2, B3GAT1, STC1, OLFML1, CD300E, COL22A1, SEMA6A, EPPIN-WFDC6, SERPINA4, UMODL1, RIMKLA, NSG2, PLEKHA7, ACSM2A, HSD3B2, HOXA6, POLE4, ABCG2, NOS1AP, FAM131B, WLS, CPA6, EPCIP, DDO, DOCK5, LGALS13, UBA2, KDM7A, NCALD, PRLR, IRF6, LRP2, CPA5, SDK2, HSD17B3, CCR8, THNSL2, TCF19, OSBPL1A, ADCY1, DLX1, HLA-A, CD300A, TMEM176B, CPLX2, IFRD1, NAPG, OR2H1, STX8, CREB5, GALNT15, WFDC13, TAF1L, KIAA0040, OR10H5, CACNA1E, RGSL1, HERC6, SASH1, MSH2, KIN, ABTB3, TNN, CRTAM, ATXN1, GJA5, PLCG2, IRX3, ADH1B, MED12L, DYNLRB2, CCL3, MSRB3, PACRG, CEACAM6, CYP4F12, OR52K2, BDNF, TRPC7, ERCC6L2, ERVMER34-1, CASP14, HHLA1, PHLPP2, PHACTR2, DYRK1A, SLFN13, OTP, CARMIL1, AXDND1, CNIH3, VPREB1, FCGR2C, SPIC, SVIL, ITLN1, ADAMTSL3, RINT1, TOPAZ1, CASP2, PDILT, OR1N1, EDAR, DAB1, GASK1A, GNL1, PHKB, GPR15LG, GIMAP8, ARHGAP26, CCNY, RNF186, CLEC19A, RANBP17, KRTAP17-1, HECA, GPR139, POMGNT2, SPRR4, DOCK3, HFM1, ASTN1, IL31RA, LRRC52, SLC35G4, KAZN, OLIG1, CA6, MARCO, UQCRFS1, WTIP, WFDC11, SLC7A13, ADAMTS6, UMOD, SLC39A12, LPP, NMNAT2, DDX10, RGS2, BMP6, ZNF620, EAF1, CACHD1, IL17A, SOBP, RASSF4, DEFB1, ABCA1, LAMA4, SOX2, WFDC2, MYCN, ZNF697, DCSTAMP, SYDE1, THBS2, NSUN7, GBP2, CACNB4, CNOT4, SPMAP2L, TRIM44, GARIN3, TPD52, ANK2, ZYX, CYP2A7, RP1, ZSCAN20, TREML1, GATA3, STAM2, TCIM, CCDC190, SIRPG, CYREN, GIMAP6, SDR16C5, PCNX2, FGFBP1, GLT1D1, ADH4, NPSR1, ART1, TDRP, ZNF280A, ACP6, ZSWIM6, KDM8, IGLL5, LY96, ACVR1C, SV2C, EIF3F, DLG2, ZMYND11, TUBAL3, CFAP221, ADAM22, CHST1, UTRN, CAPN8, SLC17A4, IMPACT, MKRN1, FIG4, MAN2A1, NDUFB2, CDKAL1, SPOCK1, FOXB2, CERS3, AMOTL1, LPA, TBX20, MBD5, STON1-GTF2A1L, OLIG2, LONRF2, METTL2A, FNDC9, IL7R, PSG8, ARHGAP28, UGT1A10, HELZ, KATNIP, NRP1, CMTM8, TMTC1, HAO2, NR5A2, C1orf94, WWP1, ZNF621, ZNF365, HRH1, SEMG2, OR1J1, DPY19L2, SEC22C, F11, KRT34, RAP1GDS1, CTXND1, CEACAM8, DEFA1, SDHAF3, TMEM140, CRACD, GJB3, GCNT2, RASGRF2, SELE, SPINT3, PARP12, SAXO1, OPRK1, TBC1D8, PITPNC1, ARF5, SFRP1, LRMDA, GZMA, CPA2, WDR48, NR3C2, ARMH2, NTN1, OR5A1, DLX6, DLGAP1, AUTS2, CCL14, ROBO4, CETN1, NFYA, ANKK1, CNOT10, FBXO41, MRGPRX3, GALNT18, ACMSD, KRTAP9-9, ROR2, TENM3, GIMAP1-GIMAP5, SPACA3, LYZL1, ZNF775, SOX4, XDH, KRT31, MUCL3, CD38, GNG4, KRT33B, KCNK13, FRAS1, DNAH14, RGS9, WFS1, TTC32, TAB2, PGLYRP4, OR4D9, SCN10A, PEX7, PRSS48, OR6Q1, STK39, GABBR1, PSG11, CLRN1, SAMD13, ASPH, CD300C, ARHGEF28, OLFML3, ST8SIA2, LDLRAD4, HHAT, OR14J1, RBM24, ITGA9, PKNOX1, CLIC6, MRPS33, DYDC2, LDB2, KMT2C, CCDC185, PRR9, MAB21L3, GIMAP1, NEUROG3, ZNF212, ADCYAP1, KCNK17, LMBR1, C1orf210, RNF175, RPL31, LGI2, LDHAL6B, SAA2-SAA4, KCNS2, GPR45, TRIL, ATOH7, CABYR, KLHDC7A, PPP1R9A, DCLK2, AFAP1L1, CRHBP, PRXL2A, EEF1E1, PSG7, XCL2, CREB3L2, FAM241B, TRAPPC9, RORA, NRP2, SH3PXD2B, NDUFA12, EGR4, OR10A3, DNAH9, PLEKHG7, RPSA, DROSHA, G0S2, TRIM67, ADGRF5, ALDOB, MUC21, OR1N2, LYPD6, HLA-E, TFF2, RNF220, ZEB1, CCR6, APOB, E2F7, PDE9A, KCNMB4, AGK, AFAP1L2, WFDC9, GSTA3, GAD2, IGFBP3, CCR1, KDR, KRTAP21-2, COBL, C12orf75, FAM209B, ZNF280B, UBD, ITGA6, MX1, OR6X1, CDHR1, ACTN2
Column: pone.0173723.s008.xlsx-A_genes_in_dLOCKs-K562_control_K562_UNC0638_alpha0dot10
Caption: Table A in **S7 Table**  Gene sets.This file contains ten tables labeled A–D.(XLSX)  Click here for additional data file

Genes (1108): BCL11A, TMEM150C, RXRG, LAMC1, OR6Q1, CTXND1, DIP2C, FAM180A, LARP4B, FNDC1, PROX1, LAMA1, GJA5, ARSF, PENK, OLFML1, HDHD5, APBB2, NHSL1, PDE9A, DROSHA, BASP1, TFF1, GNAZ, DTX4, DPP6, ZNF536, MKLN1, KDR, STX11, ITGA6, FBXO25, MMAA, PLA2G5, SEM1, ELP1, RASGRP3, STOX2, USP13, ST8SIA2, CLIC5, LYPD1, KRTAP8-1, USP43, THBS2, KIAA1217, SMYD3, TMEM178B, ALDH8A1, HERC2, NTRK3, GDNF, SAXO1, CABLES1, LRRC49, KIF6, DLX2, CHCHD3, GP2, EIPR1, METTL24, HHAT, CHIA, PITPNC1, KAZN, CNN3, TLR5, SDC2, DGKG, ZNF280B, IRX4, SDK2, ADCK2, RAB4A, MFAP3L, HSD17B3, TMEM121B, ACTL8, ANKRD28, PKNOX1, PSEN2, HECW1, BRAF, GALNT11, TRIM24, PKHD1, DLX1, SLC35F1, SLC25A18, OLIG2, UMODL1, NOS1, ATP1B1, CCR2, ZNF19, ZBTB10, PAXIP1, ZMYND11, MARVELD3, WWOX, MSRA, HS3ST2, FAM169A, GGTLC2, SLC7A2, CBS, SCN5A, FGFBP2, ANKRD18A, XKR4, DYRK1A, GRIA1, PXDC1, ACSM1, ITIH5, CCDC116, DCSTAMP, PSMC1, ENPP4, CD38, LRRC61, WFDC9, SEC31A, SOWAHB, ASTN1, CHST10, CTNND1, MCOLN2, ADAMTS16, RYR3, DGKI, FTO, CCNY, CHI3L2, WFDC10A, DLX6, FRMD4A, OR52M1, CERS3, PIWIL1, CYP2A6, PIEZO2, TAT, PANK3, YPEL1, PSG8, TTC12, UBXN10, PTPRT, RAB36, DLGAP2, TMEM176B, PSG2, SOD3, CAPN13, COP1, ZNF503, PRKAG2, MED12L, TRIO, SLC1A2, MAB21L3, SOX4, RELL1, LRP2, ZFAT, TFF2, TMED3, TBCEL, INSIG1, LRFN2, PLA2G2C, HS3ST5, PPFIBP2, SBSPON, ANTXR1, METAP1D, GCOM1, CDH26, ZFAND3, SEC22C, GALNT14, TBC1D9, STAM2, LIMCH1, IL12B, ARMH2, ATXN7L1, RCN1, IGFBP2, WDR70, GATA3, GYPC, CALD1, WFDC10B, SERPINE2, FBN1, SHANK2, EYA2, LOC728743, KCND3, CSGALNACT1, AGK, XKR6, PRR9, ADH4, EPPIN-WFDC6, GAD2, ARNT2, GLT1D1, KRTAP19-8, HHLA1, ESR1, THSD4, OLFML3, SLIT3, SNTG2, OPRK1, SLC37A1, MAEL, EVC, ITPKB, RHOU, CDH4, PGM1, ARHGAP10, TAS2R40, CCR5, TSPYL5, ZC3HAV1L, ZSWIM6, BCR, ZNF596, MYO10, PSG7, ZFHX3, ZNF182, RSPH1, AFF3, PTPN3, GALNT18, PHKB, DAPL1, PAMR1, NID1, ADRA1B, ARHGAP28, C8orf89, BRINP2, PSG3, MBD5, TEX35, GIMAP1, LYZL1, GALNT1, DOCK4, WFDC6, EVA1A, PAPPA2, RFTN1, GSTA1, PDZD2, ATP6V0D2, HOXA2, UBASH3A, CLEC3A, RGL1, RPS6KC1, PSMG1, ST20-MTHFS, ULK4, RNASE2, VTCN1, ENPP6, GRAMD1B, GABRG3, MB21D2, SLC35D4, CALB2, CPA6, HOXA10, GLYATL1, KRTAP21-3, TMEM139, CECR2, WDR27, ADAMTS17, ROR1, TG, IGSF21, GSTA3, CMTM8, FAXC, ALG14, NR1H4, MAPK1, GRIN2A, NRP1, KRTAP11-1, TYW1B, PLA2G2E, H2BC1, SLC6A1, ITIH2, NPBWR1, LHCGR, STMND1, NRP2, SPINT3, C10orf67, C1QTNF7, BTBD9, HAO2, TNFSF15, SLC37A3, CD180, CDYL, PEX5L, RBM33, CDKAL1, CCN6, NR1D2, TENM3, RASGRF2, ZSCAN20, GIMAP2, MOCS1, FGF1, F11, GALNT2, ACTR3C, SCD5, DDO, PGLYRP3, RAB19, PROM1, IVL, APOBEC2, KCNJ15, CEP112, BPGM, NDUFB2, KLHL29, SLC44A3, DACT2, NCALD, CYP2B6, TAF1L, PRXL2A, SV2B, SMIM31, SHISA3, SPINK2, PHOX2B, ATG7, TMEM213, CACNA1C, KCNK16, ABCC12, MSH2, TAMM41, LYPD3, SCML4, GJA4, FMNL2, NDUFA12, UBE2L3, STK32B, EFCAB10, ZC3HAV1, TFAP2C, CCDC30, DENND2A, C1orf94, CYP2A7, CYP2A13, SLFN11, OLIG3, ELMO1, C5orf22, GIMAP1-GIMAP5, PHACTR3, SLC35D2, SDHAF3, PLCG2, PARD3, TDRD6, OCA2, RNASET2, SYT9, SLC13A4, ERICH1, PALM2AKAP2, RGS4, DCPH1, TMTC1, CCDC170, HOXA11, TTC8, SPMIP9, CCDC138, ANKK1, PLEKHA6, SOD1, AUTS2, SLC22A3, PLA2G2D, MAF, DDAH1, CNIH3, ROR2, ADH1B, SULF2, PPCS, GRID1, SRGAP3, SHISA9, PLA2G2A, SAMD3, C1QL3, HSD3B2, BEND4, SLC1A3, LIFR, PSG1, NUAK1, RASSF4, KIN, SLC17A4, NKX2-6, PSG11, SCN8A, TGFB2, HFM1, SLC22A2, NUDT7, OSBPL10, CLMP, CMTR2, CCDC3, ABHD5, HS3ST4, CCK, KCNK9, PSD3, ITK, VIPR1, ZNF860, ETNK2, CX3CR1, TSPAN2, SPRR1A, PROKR2, GSTA5, MYZAP, KIRREL3, WFDC2, BARX2, OR6V1, ARID1B, ZMYND12, MTHFS, SASH1, EFR3A, PACRG, F13A1, OR9A2, TOP3B, SORBS2, UNC45B, HRH2, OVGP1, ACSM5, PSG6, SLC35G3, ZNF621, SPACA3, SALL4, CLRN1, DYDC1, TRPM1, WFDC8, CPLX2, FOXC1, GMPR, FAM107B, CARMIL1, FHOD3, DYNC1I1, GJB3, TRIM61, PPM1F, IRX2, YDJC, CSNK2A3, CKAP4, RASGRF1, TMEM192, PEX7, TSHZ2, C8A, ACP6, KIAA0040, RNF144B, ZNF365, DPT, FIG4, C6orf52, OR9Q1, SPACA5, ADGRF5, CABYR, APBB1IP, ADRA1D, GIMAP8, FRAS1, UQCRFS1, STX8, QDPR, GCNT2, HOXA6, TRMT9B, PKD1L1, SLA, CENPF, PDE7B, NEDD9, CCDC146, L1TD1, BAALC, POU6F2, LHFPL3, CLCN1, SLCO3A1, NMS, ACOXL, DOCK5, CCR3, ALK, FAM78B, RETREG1, CACNB2, CAP2, PTPRM, LYZL4, GEM, SLC16A10, RPS24, IGF2R, SPRR4, NCAM1, C1orf21, CAMK1D, VWA5B1, CCDC149, SV2C, HOPX, OR52I2, KCNK12, DYDC2, SIM2, SUSD4, SRRM4, SVIL, CLUL1, GDF10, GOLT1A, GMDS, UBE3A, COLGALT2, AXIN2, IL17F, PDCL3, CAPN14, SYN2, CTNNB1, OTULINL, RSU1, XDH, TPO, SLC2A9, ENPEP, RIPOR2, RAB12, TSPO2, GJB5, POU5F1B, PATJ, VAT1L, PGBD5, THNSL2, TTLL2, UTRN, RPS6KA2, PTPN14, EBF2, ATP9A, UST, ATP6V1E1, AGPAT4, PLCH1, ZNF280A, TOPAZ1, SPON1, LAMA4, CCDC190, GPA33, SLC17A8, C17orf67, HEBP2, GSAP, NPVF, MPEG1, PARM1, ANLN, EDAR, TMEM114, GIMAP5, CXCL13, PRDM2, GIMAP6, RGS9, RXFP3, DENND2D, SLC17A1, MRGPRX1, CXCR4, SLC35B4, EGFR, GRIK3, SH3RF3, NDUFV3, CCNG2, KIAA1549, ARHGEF10L, CCDC185, TEX101, AMACR, ANKFN1, ZNF630, PRSS55, CACNA1E, CHST4, KCNH1, PSG4, LDHAL6B, GJB4, NPAS2, KRTAP21-2, WDR4, TIAM1, NSUN2, TMEM233, DHCR7, VANGL1, OC90, HOXA1, SLFN5, UNC5CL, CUL2, MKRN1, CRH, OR51D1, TNS3, ARID5B, LGI2, RNF32, SYT6, TMEM70, MTMR7, DDR2, TRIM55, LRRC52, OR51E1, ZNF775, ABTB3, DRD5, GIMAP7, GPR39, SPMIP4, EPCIP, WWC1, SDR42E1, CGNL1, HSD17B2, CD177, ATXN1, APCDD1, ATP10A, PRKCB, LAMC2, C16orf82, MAT1A, TENM4, CADM1, MYLK4, SCN10A, NAPG, ADAMTS15, SDR16C5, CDC20B, ARHGAP26, GDF2, KCNMA1, CD83, KSR2, SLC25A38, SPRR1B, ABCG1, GPR6, NSMCE3, PLEKHG1, TRERF1, AOAH, BIN1, ERCC6L2, DUSP4, HIPK1, DAB1, ASIC2, OLIG1, TMEM163, ARFGEF3, WWP1, FAM209A, JPH1, SLC35D3, UXS1, HSD3B1, C4orf51, TXN, FARS2, SMOC2, MSH6, PXDN, CPPED1, HYDIN, PBOV1, PLGLB2, DLX5, SPMAP2L, LRATD2, RPSA, LMBR1, VSTM4, HSPB8, ZNF697, GARIN3, GIMAP4, PIP, APELA, CYP1B1, CREB3L2, RINT1, ADCY8, VAV3, CETN1, FOXQ1, PGPEP1L, TRIB2, PLA2G2F, SVOPL, NDRG1, CYP2F1, CALN1, LPA, RORA, LRRC30, CYP2S1, SLC7A13, PRKCE, LPP, SORL1, KISS1, ADA2, CMTM7, OPTN, SLC15A4, SLC35F3, UCHL1, LELP1, KLHDC7A, RGS2, PLA2G7, ETS2, GSTA2, GCNT7, HIVEP3, KCNJ6, SHROOM3, UMOD, TLN2, NUP205, GRB10, AVEN, KRTAP7-1, NEK1, XIRP1, SPRR2G, C9orf152, ZNF23, DPYS, FBXO21, TTC32, ANKRD6, RASAL2, SLC6A11, MINAR1, RP1, COLEC12, UBE2QL1, MAML3, SDF2L1, PODXL, ZBTB2, EVC2, DLG2, EHD3, SAMD5, SLC25A24, LRGUK, GRHL2, DHX15, AKAP12, STMP1, RBM24, MOBP, H2AC1, GALNT15, PBX1, AKR1B1, DISP1, SLC22A16, CRMP1, CYP4V2, AKR1B15, SPACA5B, FGFBP1, PLXNC1, TMEM132D, NRN1, PRSS1, SDK1, GJD4, RIMBP2, CCDC60, MYO1E, ERO1B, ADAMTSL3, CHN2, RTF2, IRX1, MYCN, TMEM176A, PDP1, TRIM68, FRMD1, IL20RA, SYT17, WWC3, CHAF1B, ADH1C, MED10, GALNT17, FGFR1, SEC63, GALNTL5, CDH17, FOXI3, LRRC18, TMEM72, ANKRD30BL, CDK14, KIF26B, SHH, SLC14A2, SOX13, TEX36, IMMP2L, RNASE3, TPD52, STX2, TAS2R39, KMT2C, CLVS1, TAC1, COG2, TRPC7, LPAR3, WDR48, ZYX, MXRA5, IL17A, MTX3, DPH3, ACMSD, THRB, SLC45A2, KCNQ3, MRPS33, STUM, TFF3, SOX17, KCNK13, SHROOM2, MYOM2, CCR8, SOX2, RBFOX1, AOC1, TENM2, STC1, HOXA5, KLKB1, TXLNB, LY86, HOXA7, LMX1A, GFRA2, CFAP52, EGFLAM, PGLYRP4, C2CD4B, PHACTR1, HOXA9, FGGY, ZMAT4, ADAMTSL1, DNAH14, KIT, KCNK17, ADH6, CLDN14, LDB2, PSG5, ANKRD29, TBX5, SCN3B, KDM8, ACTR3B, NR3C2, MEP1A, ACSM2A, MYT1L, CLXN, CXCL12, PLXNA4, DNAAF11, ANAPC4, ERG, FZD8, HSD17B7, HOXA4, CPQ, TMCC3, TSPAN14, CACNG3, THUMPD3, IGLL5, RIMKLA, REN, KIAA1549L, NMNAT2, SPRR3, MCC, PAH, ZNF827, LYST, UNC93A, HTR5A, CLEC19A, TDRP, SH3RF1, AIG1, CYTL1, CDH6, MTHFD1L, PKP4, RPH3A, C8B, SPINT4, TRIM42, SCGN, MAGI2, ACTL7A, CEACAM8, OR52K2, HRH1, ACSM2B, OR52I1, SCN11A, TFAP2A, FREM3, FAM209B, PDILT, IRX3, PRSS48, SH3GL3, TRIM60, SMYD2, FSTL4, FZD10, TRIM21, CREB5, NCKAP5, TNR, DOCK3, IZUMO1R, NGF, DARS1, GZMA, GRIK4, SLC45A1, NSG2, SEMA6A, MTNR1A, DLG5, TMC5, GLI3, ATP6V0E2, IGF1R, TMEM215, KANK4, SLC22A1, CCR1, EXOC4, PAPPA, WFDC13, EPPIN, RSPH14, ZNF831, NAV2, WDFY4, ZNF648, ACTL7B, DAAM2, COBL, PPIL2, EPB41L4A, GCNT4, GPR137B, PRKN, GSTK1, PDE8B, GPR83, DRD2, ADAMTS12, PDE10A, ANKRD66, STON1-GTF2A1L, AKR1B10, SH3D19, OR6X1, KCNAB1, EDN3, OR6M1, CSMD2, TNFSF8, CDHR3, ZNF619, ZNF620, LRMDA, ITGA9, GZMK, NAT2, FMN1, CCN4, WFDC11, SH2D4B, RHOBTB1, TMPRSS3, CASP2, RRAS2, LAMA3, OSBPL1A, PSG9, MYRIP, RARRES2, CIMAP3, FAM131B, OR51E2, PHLPP2, SFRP1, STK39, ADH1A, CAMK2N1, KRTAP21-1, ENTREP2, ZFP64, HOXA3, ATP6V0A4, ZNF202, SMIM20, LY96, CACNB4, ADARB2, GPR139, CCR6, HUNK, MET, HMGB4, UPP2, TANC1, DEPTOR, CLSTN2, GPR31, PRAME, VPREB1
Column: pone.0173723.s008.xlsx-A_genes_in_dLOCKs-K562_control_K562_UNC0638_alpha0dot05
Caption: Table A in **S7 Table**  Gene sets.This file contains ten tables labeled A–D.(XLSX)  Click here for additional data file

Genes (275): DHX15, STMND1, MOCS1, YDJC, LAMC1, UCHL1, SMYD3, GALNT18, EVC2, FHOD3, SCN10A, CXCR4, CHST10, PSD3, IMMP2L, NSUN2, AMACR, CLRN1, EHD3, RAB12, GJA4, SDHAF3, FBXO21, WWOX, WDR70, ACSM5, ATP10A, C9orf152, FRMD4A, C1orf94, FMNL2, GJB3, GLT1D1, SHISA9, NCAM1, LAMC2, DPT, DNAAF11, KSR2, HEBP2, ATXN1, LRFN2, TXN, PROX1, APCDD1, SDF2L1, MAPK1, NAT2, SLIT3, TMEM150C, PHKB, SOX4, SRRM4, CSMD2, MAF, ADAMTS15, KIRREL3, NMNAT2, SLC35F3, CDH4, CDYL, CEP112, GALNT14, TOPAZ1, APBB2, TMEM233, TMEM114, ARHGAP28, CCNG2, RBM24, GJB5, PRAME, PTPRT, STOX2, MYT1L, SCD5, GMPR, SCN11A, GEM, COP1, THSD4, PODXL, CCDC3, HHLA1, GP2, LAMA1, RNF32, MYCN, SHH, SOD3, MRPS33, ALK, TYW1B, XKR4, SOX2, RCN1, SLC45A2, AGK, LRMDA, NPAS2, LPP, RGS9, ENPP6, CAPN14, CDH17, RETREG1, GPR139, CAMK1D, FOXQ1, EIPR1, EGFLAM, UBE3A, ACSM1, HSPB8, RRAS2, CPPED1, SPON1, AUTS2, ADAMTS16, NMS, MYOM2, KCNMA1, DPP6, CLIC5, JPH1, SORBS2, SEC31A, VPREB1, LY96, OPTN, NRN1, PHACTR1, IRX3, NAPG, XDH, MYO10, DOCK4, RAB4A, HMGB4, HYDIN, TSPAN2, KCND3, PDP1, CTNNB1, MFAP3L, CPQ, KIF26B, TMEM132D, UNC5CL, SDK1, ACSM2B, DAAM2, TAC1, CDKAL1, TOP3B, TMEM70, STK32B, CKAP4, PPIL2, TSPYL5, ADAMTS12, CRMP1, UMOD, SLC15A4, KIF6, NUAK1, NOS1, DARS1, CHCHD3, ACSM2A, ATP1B1, CXCL12, SLCO3A1, STAM2, YPEL1, MED12L, RPS24, ZNF620, ZSCAN20, BASP1, PALM2AKAP2, TPD52, VAT1L, GALNT17, ZNF503, APOBEC2, LIMCH1, ZNF280A, ACTR3B, NGF, GDNF, ZSWIM6, ZNF280B, PTPRM, TNR, LDB2, LMBR1, CXCL13, UBE2QL1, CYTL1, BRAF, OC90, FTO, DLG5, NUDT7, PDCL3, ST8SIA2, ADRA1B, RBM33, DYRK1A, TLN2, GATA3, ABHD5, GRIN2A, GJB4, RPS6KC1, PDILT, ENTREP2, TMEM178B, PPM1F, ULK4, HECW1, NHSL1, ZFAT, VANGL1, EFR3A, TMEM163, CALN1, SCN5A, CCDC60, CAP2, ZNF648, ZBTB10, CSNK2A3, KCNJ6, LGI2, ZNF621, RBFOX1, SORL1, DUSP4, KCNQ3, FARS2, SVIL, MED10, SEMA6A, ELMO1, PLXNA4, POU5F1B, CLXN, PRDM2, ACMSD, NTRK3, ENPP4, WDR48, RXFP3, MKLN1, CCDC116, AXIN2, GFRA2, TSPO2, KAZN, KIAA0040, F13A1, NSMCE3, CLEC3A, CACNA1E, RHOU, EVC, ABCC12, SLC1A3, ZNF619, LY86, CCDC149, LRRC30, UBE2L3
Column: pone.0173723.s008.xlsx-A_genes_in_dLOCKs-K562_control_K562_UNC0638_alpha0dot01
Caption: Table A in **S7 Table**  Gene sets.This file contains ten tables labeled A–D.(XLSX)  Click here for additional data file

Genes (374): SIPA1L3, HTR3D, GPX3, CEP89, DYSF, PTPN11, SLC7A7, FAT2, TET1, ESRP1, MYH8, ABCB11, VPS53, CD44, MUC5AC, HIPK2, SERPINA3, OC90, UNC13B, AK5, CENPN, KRT40, HHLA1, TGFBR3, LPP, OR52I1, CHN2, LILRA2, TBATA, MAP2K3, MYH7, MYH6, SGK2, CYP3A4, TUBA3E, TLN2, ACTN2, TSHZ3, KIAA0753, FLT4, MEGF11, TNIP1, SIPA1L1, PKD1L1, ACSM2A, CRCP, RPGRIP1, DHRS9, CPT2, SIPA1L2, KRTAP10-12, OXER1, SCIMP, PHACTR2, CCDC74A, MX1, LRGUK, AKAP12, ADORA1, ZHX2, DHFR, EPHX2, SLC39A11, SLC28A1, ANGPTL2, GCNT7, DOCK2, NTN1, LRP2, MOCS1, CEMIP, ABCA4, ACTL8, DRC11, OXA1L, NHSL1, UGT1A6, ABCA13, MGAM, ADAMTS17, EZR, NDRG1, CTNS, TCL1B, MUC5B, TMEM52, MYH13, TNPO3, SLC2A9, SYT15, POLR1A, KIF9, RALGPS2, EPAS1, LMTK2, VPS13D, COX10, ITIH2, ESRRB, RGSL1, PKD1L2, KRT76, ARHGEF10L, NEB, TACC2, TRERF1, DDX11, SHLD2, SERPINA11, OTOF, SNED1, IGF1R, CNNM2, POU5F1B, GLT6D1, METTL8, CDH23, KRTAP5-10, CEP164, LAMP1, PODN, ST7, LTBP1, GRIK4, ACOXL, PEX11G, TGFBI, CACNA2D4, GABBR2, ADAMTS14, FGFR1, NAV2, PTGFRN, SLIT3, PADI4, KRTAP1-3, PPARG, MYLK4, OOEP, MSRB2, ARHGEF10, ULK4, ALPK1, TMEM63A, TRIB1, ADCY10, ACE, KMT2C, IL1B, VSTM4, NINL, TBC1D1, C8A, PARVA, OR10H2, BCL2A1, GRM6, LILRA1, CFAP91, MCF2L2, SMARCC1, TDRD12, CUX1, RRBP1, KRTAP10-10, AP2A2, PIK3AP1, MYB, TTC7B, ZMIZ2, UPF2, AGBL1, KNG1, PGM1, HELB, C7, E2F8, ITPR1, ANLN, KRT32, CD38, COQ8A, SLC6A11, PTGIS, ALK, E2F3, PSEN2, CEACAM4, FAM161A, MYOM3, SP100, EDARADD, CACNG5, CACNA1H, ARHGAP31, EFR3A, ATG2B, DMBT1, TNRC18, FYCO1, SEC14L6, DNAH17, LAD1, GLB1, SCARA3, MICAL2, VWA8, NTRK3, MUC6, KCNK18, ZNF354A, PCSK5, AHSG, RPS24, RBM19, KANK4, KSR1, DNAAF1, NCEH1, ADA2, METTL2B, OR4X2, DNAH3, FOXO3, CYP4A11, CELA3B, ZBTB2, ITIH1, HK2, AKAP13, TRPM6, RPTOR, CAND2, BCL2, FETUB, FCAMR, PAX2, KRTAP3-2, DOCK1, DNAAF9, RRM2, GDPD4, TJP2, NEK11, SALL4, NLRP3, CHRNA9, COL4A1, CHIA, CLIP4, ALDH8A1, CECR2, FCGR2A, FBXW10, NSMCE4A, ACOT11, CYP4B1, ITSN1, BCL11A, XDH, MYH11, BTBD16, SNX18, WLS, CDK5RAP2, PRIM2, INPP5D, IL36A, KRT36, ATXN1, USP47, NKTR, KLHL2, NRP2, ANKRD6, GNAS, CHD9, FGFR2, NLRP2, PTK2B, SERPINA1, COL6A3, ABLIM1, KCNJ12, KIAA1549, CYP4A22, SLC1A7, TESK2, RFXANK, GPLD1, LOXL2, DPYSL4, JAG1, KIAA1614, CYP4F2, BACH2, OR2H2, KPNA2, DHTKD1, ALPK3, FCRLA, PALM2AKAP2, EPHA8, FAM151A, MINAR1, PRAMEF11, SPP2, KRT73, KIF21B, OSBPL10, PSRC1, ANK1, MUC4, CUX2, HEG1, KRTAP1-5, DISP3, CPA6, USP6, SERPINB7, TERT, MPL, ABAT, GREB1, DACT1, SACM1L, ZMYND8, DCAF4, TRPM8, PRSS55, SLC1A2, RUNX1, ANXA3, ACAN, EPB41L4B, CTBP2, GUSB, OR10H5, JCAD, CLRN1, MUC20, KRTAP1-4, NEK4, SETBP1, SCNN1G, FRAS1, LILRB4, HJURP, MYOD1, SH3RF2, PLXNA4, RNF186, ECT2L, NEFH, TTC27, GALNT9, VPS8, PCGF3, RIPK4, SLC18A2, SVOPL, TTN, MYL7, PATJ, POR, PFKFB3, SERPINB3, SLC25A37, HK3, NBAS, SLC24A3, KCNK1, TNRC6A, ZNF425
Column: pone.0173723.s008.xlsx-B_AML_genes_in_dLOCKs-CD34_granulocyte_alpha0dot90
Caption: Table A in **S7 Table**  Gene sets.This file contains ten tables labeled A–D.(XLSX)  Click here for additional data file

Paper: PMC5354391 (part 17 of 19)
